Gene lists read by software from the paper's tables and supplementary files (Rummagene). Names were converted to human gene symbols, whatever the organism studied; row order is not kept.

Genes (23): EVL, LCP2, TMC6, FASTK, IKZF1, EIF4G1, RPS6KA4, FMN1, KLC1, SH3TC1, GPR132, OSM, IL4I1, ITGB2, LAIR1, CIITA, VAC14, UCP2, PPP6R1, COL6A1, CD74, CYTH1, RASSF4
Column: fimmu-12-651475.nxml--Gene
Caption: -0.9; p-value = 1E-04 and ENST00000046794 (r = -0.9; p-value = 1E-04), respectively ( **Table 1**)  Differentially methylated and expressed genesENSG00000233110CD74CIITACMAHPCOL6A1CYTH1EIF4G1EVLFASTKFMN1GPR132IKZF1IL4I1ITGB2KLC1LAIR1LCP2OSMPPP6R1RASSF4RPS6KA4SH3TC1TMC6UCP2VAC14

Genes (53): EIF4G1, NLRC5, SDC3, IKZF1, IL2RA, CD74, COL1A1, GPR132, CIITA, ANTXR2, LHPP, MMP2, KIAA1191, TMC6, TNFRSF18, SH3TC1, HLA-DPA1, RNPEPL1, LCP1, LOXL3, UCP2, ITGB2, RPS6KA4, LAIR1, FASTK, SNX8, CYTH1, EVL, CDC16, FYB1, KLC1, SEPTIN1, LGALS3BP, LMNA, IL4I1, CHCHD10, PPP6R1, PTPN7, ITGAL, FMN1, OSM, SPEG, GBP5, TSTD1, IQCN, SPARC, IGFLR1, VAC14, JAK3, RASSF4, COL6A1, LCP2, ARHGEF1
Column: Table_7.xlsx-tableS6-ENSG; Table_7.xlsx-tableS6-hgnc
Caption: was non-significant (p-value = 0.2353), the correlation coefficient remained high (r = -0.87) ( **Table S7**)  Click here for additional data file

Paper: PMC8100206
